Paper: PMC13583537
Source: Rummagene, which extracts columns of genes from supplementary tables. Genes are given as human symbols even where the study used another organism, and not in the table's order.

Column: FSB2-40-e72309-s002.xlsx-GeneExpression-ACAN
Genes (9): COL2A1, MMP13, RUNX2, COL1A2, SOX9, COL10A1, VEGFA, ADAMTS5, LOX
